Paper: PMC12012015
Gene lists read by software from the paper's tables and supplementary files (Rummagene). Names were converted to human gene symbols, whatever the organism studied; row order is not kept.

Column: 41598_2025_Article_98481.nxml-Table_7-Major_mode_of_failure; 41598_2025_Article_98481.nxml-Table_12-Unnamed_0; 41598_2025_Article_98481.nxml-Table_14-Unnamed_0; 41598_2025_Article_98481.nxml-Table_16-fij; 41598_2025_Article_98481.nxml-Table_17-Unnamed_0
Genes (5): UBA7, CENPX, MAB21L3, ACKR2, DIO2
